Source: Rummagene, which extracts columns of genes from supplementary tables. Genes are given as human symbols even where the study used another organism, and not in the table's order.

Genes (1344): ABCE1 ABHD11 ABHD14B ABHD17A ABL2 ABRAXAS2 ACACA ACAP3 ACIN1 ACOT9 ACTG2 ACTN4 ACTR2 ACVR1 ADAM9 ADAMTS9 ADGRF5 ADGRG1 ADRM1 AFAP1 AFDN AFG3L2 AFMID AFTPH AGTRAP AHCTF1 AHCYL1 AHSA1 AK2 AKAP1 AKAP13 AKAP7 ALDOA ALDOC ALG11 ALG2 ALS2 AMD1 AMIGO2 AMMECR1L AMPD2 ANK1 ANK2 ANK3 ANKHD1 ANKLE2 ANKMY1 ANKRD10 ANKRD11 ANKRD12 ANKRD17 ANKRD30A ANKRD33B ANXA1 ANXA11 ANXA2 ANXA5 ANXA6 AOPEP AP1G1 AP3D1 AP3M1 AP4B1 AP5M1 APCDD1L API5 APLP2 APOBEC3D APOL1 APOL2 APOL3 ARCN1 AREL1 ARF4 ARFGAP1 ARHGAP27 ARHGAP42 ARHGEF10L ARHGEF3 ARHGEF7 ARHGEF9 ARID1B ARID4B ARID5A ARL8B ARMC10 ARPC2 ARPC4 ASAP1 ASCC1 ASH1L ASNS ASPSCR1 ASS1 ASXL1 ATAD2 ATE1 ATF2 ATF3 ATF7IP ATG10 ATG12 ATG16L2 ATG7 ATL2 ATP11C ATP13A3 ATP1A2 ATP1B3 ATP2C1 ATP5F1A ATP5MK ATP5PB ATP6V0B ATP6V1D ATP9A ATPAF2 ATR ATXN2 ATXN2L AXL AZIN1 B4GALT4 BANF1 BAZ1A BAZ2B BBIP1 BBS1 BCAR1 BCAS4 BCAT2 BCL11A BCL2L12 BCLAF1 BCLAF3 BCOR BCS1L BDH1 BDH2 BDKRB2 BFAR BID BIRC3 BKGD BLTP2 BOC BOD1L1 BOLA3 BPHL BRD10 BRD9 BRI3 BSDC1 BTBD10 BTBD9 BTG3 BTN2A1 C14orf93 C6orf136 C6orf141 C8orf58 CALU CAMK1 CAMK2G CAMLG CAMTA1 CAPN10 CAPRIN2 CARD8 CARS2 CAST CBX4 CBY1 CCDC122 CCDC14 CCDC57 CCDC66 CCDC82 CCDC88C CCDC91 CCM2 CCNB1IP1 CCND3 CCNL1 CCNL2 CCNT2 CCT2 CCT3 CD44 CD55 CD63 CD74 CD81 CD82 CD99L2 CDC42BPA CDC42EP1 CDCA7 CDH1 CDH11 CDK10 CDK2 CDK8 CDYL CENATAC CENPC CENPK CEP164 CEP170 CEP43 CEP83 CERCAM CERS5 CFAP206 CFAP298 CGREF1 CHCHD7 CHD2 CHI3L2 CHKA CHP1 CHPF2 CHRAC1 CHSY1 CHTF8 CHURC1-FNTB CIDEB CIMAP1B CLDN15 CLDND1 CLIC1 CLIC2 CLK4 CLMN CLPX CLTA CLTB CMC2 CMTM7 CNIH1 CNN2 COASY COG2 COG4 COL12A1 COL1A2 COL3A1 COL6A3 COL8A1 COL9A2 COMT COPS7B COX17 COX20 CPNE1 CPSF4 CPSF6 CREBBP CREBZF CRELD1 CRTAP CRTC2 CSDE1 CSF1 CSF2RB CSNK1A1 CSNK1D CSRP1 CSTPP1 CTBP2 CTDSPL CTDSPL2 CTNNA1 CTNND1 CTTN CUL1 CYFIP1 CYLD CYRIA CYRIB D2HGDH DAP3 DAZAP1 DBI DBR1 DBT DCAF6 DCAF8 DCN DCTD DCTN6 DCUN1D4 DCUN1D5 DDR1 DDX11 DDX39B DDX42 DDX6 DECR1 DEDD2 DELE1 DENND2B DENND4C DENND5A DESI2 DGKD DGKH DGLUCY DGUOK DHDH DHRS4L2 DHRS7B DHX9 DICER1 DIS3 DIS3L2 DLG3 DMKN DMTF1 DNAJA1 DNAJB6 DNAJC12 DPH5 DRAM2 DRC3 DST DSTN DTYMK EBPL ECHDC2 ECRG4 EDN2 EEF1A1 EEF1AKMT2 EEF1D EEIG1 EFCAB13 EFCAB14 EFEMP1 EFHD2 EFNA1 EGLN1 EGLN3 EHBP1L1 EHMT1 EIF2D EIF2S3 EIF3E EIF3H EIF3I EIF3K EIF3M EIF4A1 EIF4A2 EIF4G1 EIF4G2 EIF4G3 EIF5 EIF6 ELF5 ELK3 ELL2 ELMOD3 ELP2 EMP1 EMP3 ENAH ENO1 ENTPD1 ENTPD6 ENTREP1 EOLA2 EPB41L1 EPB41L3 EPS8L2 ERCC1 ERCC8 ERF ERI3 ERP29 ESAM ESRP1 ETS2 ETV3 EVC EWSR1 EXD2 EXOC3 EXOSC3 F3 FAAP20 FAF1 FAM114A2 FAM184A FAM193B FAM204A FAM221A FAM32A FAP FASTKD4 FAT1 FBH1 FBLN1 FBXL3 FBXO33 FBXO38 FDFT1 FDPS FGD3 FGF1 FGF13 FGFR1 FHL2 FHOD3 FILIP1L FKBP1A FKBP4 FLAD1 FLNA FLNB FLYWCH1 FMNL2 FMO1 FN1 FNDC3B FOXK2 FRMD8 FTSJ1 FURIN FUT6 FXR1 FXYD5 FYB1 FYN FZD6 G3BP1 GABARAPL1 GALK2 GATAD2A GBA2 GCOM1 GGCX GGT1 GIMAP4 GIPC1 GK5 GLIPR2 GLOD4 GLS GLUL GMPR2 GNAI2 GNAS GNB1L GNL2 GOLGA4 GOLGB1 GOLT1B GPALPP1 GPBP1L1 GPR157 GPS1 GPX2 GPX3 GRAMD2B GRB10 GSE1 GSTZ1 GTF2H1 GTPBP1 GUCD1 GUK1 GYPC H2AZ2 HAPLN3 HDLBP HEBP2 HECTD1 HGSNAT HIPK1 HIRIP3 HIVEP2 HLA-B HLA-DMA HLA-F HLCS HM13 HMCN1 HMGA1 HMGCS1 HMGN1 HNMT HNRNPA1 HNRNPA2B1 HNRNPA3 HNRNPAB HNRNPC HNRNPD HNRNPH1 HNRNPK HP1BP3 HPCAL1 HSF4 HSH2D HSP90AB1 HSPD1 HSPH1 HUS1 HUWE1 HYAL2 HYI IDS IFI16 IFI44 IFI44L IFITM2 IFNAR2 IFT122 IFT20 IL10RA IL16 IL18BP IL4R ILF2 ILF3 IMMP1L IMPDH1 IP6K2 IRF1 IRF6 IRF7 IRF9 IST1 ITGB1 ITGB6 ITGB7 ITPRID2 JAG1 JKAMP JMJD1C JMJD7 KCNJ15 KCNMA1 KCTD20 KCTD21 KDM3B KDM4C KDM5C KHDRBS3 KIAA0040 KIAA0319L KIAA1191 KIAA1217 KIAA1328 KIF5C KIF9 KIFC1 KIN KLC1 KLHDC10 KLHL24 KLHL5 KLK10 KLK6 KLK7 KLK8 KMT5A KRAS KRIT1 KRT7 KYAT3 KYNU LAMC2 LAMP2 LAMTOR5 LARP4 LDB2 LDHA LETMD1 LGALS1 LGALS3 LGMN LIMK2 LMBR1L LMO7 LPIN2 LPXN LRCH3 LRIF1 LRIG2 LRP5 LRR1 LRTOMT LSM12 LSM14A LSM14B LTBP1 LTBP4 LTBR LUC7L LUC7L3 LYRM4 LYST LZTS2 MAGOHB MAK MANBA MAP2 MAP2K3 MAP3K4 MAP3K8 MAP4 MAP4K3 MAP4K4 MAP7D1 MAPK9 MAPT MARCHF2 MARCHF7 MARF1 MARK2 MARK3 MARVELD2 MASP1 MATR3 MBNL1 MBP MCAM MCAT MCCC1 MCEE MCFD2 MCUR1 MDC1 MDH1 MECP2 MED15 MED24 MED6 MEF2D METTL13 METTL2B MFF MFN1 MFSD12 MGST3 MIA3 MICA MICB MID1 MINDY3 MMS19 MOB4 MOGS MORF4L1 MORF4L2 MOSMO MPHOSPH8 MPI MPPE1 MPV17 MRM2 MRPL3 MRPL33 MRPL37 MRPL55 MRPS27 MRRF MSANTD3 MSL1 MTA1 MTDH MTERF3 MTERF4 MTFR1L MTHFD1L MTHFD2 MTMR12 MTMR14 MTMR3 MTRF1 MTRR MUC1 MUC20 MUC4 MUTYH MX1 MXD4 MYB MYCBP2 MYL6 MYLK MYO10 N4BP2L2 NAA25 NAB1 NAB2 NABP1 NACA NADK NADSYN1 NAMPT NAP1L1 NAP1L4 NASP NAT10 NCALD NCBP2 NCK1 NCK2 NCOR1 NDRG1 NDRG2 NDUFB2 NDUFV1 NDUFV3 NECTIN4 NELFB NFAT5 NFIB NFKBIE NFKBIZ NGLY1 NHERF1 NHP2 NHSL3 NIN NIPA2 NISCH NKTR NLRC5 NME1-NME2 NMRK1 NOAZFP NOD2 NONO NOP16 NOSTRIN NPLOC4 NPM1 NPTN NQO2 NR1H3 NR2C2AP NR4A1 NRDC NRIP1 NRP1 NSFL1C NSUN2 NT5C2 NUBP2 NUMB NUP50 NUP54 NUP58 NXPE3 OCIAD1 OCRL OFD1 OGFOD2 OGFRL1 OGT OLFML3 ORMDL1 OSBPL10 OSBPL9 OSGEP P4HA1 P4HA2 PABPC4 PACSIN3 PALM2AKAP2 PAM PAN3 PANX1 PAPOLA PASK PBX1 PBX3 PCBP2 PCBP4 PCM1 PCNP PCNX1 PCNX2 PCNX4 PDCD4 PDCD6 PDE4DIP PDE7A PDIA3 PEA15 PEX5 PFDN2 PFDN5 PFKFB2 PGAP2 PGM3 PHC1 PHC2 PHF11 PHF14 PHF3 PHF8 PHGDH PHOSPHO2 PHYKPL PICALM PID1 PIEZO1 PIGP PIKFYVE PILRB PIN4 PIP5K1A PITHD1 PITPNB PKIG PKM PLAGL1 PLCL1 PLD3 PLEKHA6 PLEKHM2 PLOD2 PLPP1 PLXNB2 PLXNB3 PMAIP1 PML PNISR POFUT2 POGK POGZ POLB POLG POLR2G POLR3H POM121 POU2F1 PPARD PPHLN1 PPIE PPM1K PPP1CA PPP1R12A PPP1R3E PPP1R7 PPP2R1A PPP2R2A PPP4R3B PPT2 PRCC PRDM2 PREPL PRKAA1 PRKAB1 PRKAG2 PRKCE PRKCI PRKRA PROM1 PRPF39 PRPF40A PRRC2B PRRC2C PRSS16 PSMA1 PSMA2 PSMA6 PSMB9 PSMG4 PSPH PTBP1 PTBP3 PTEN PTGES3 PTK2 PTMA PTPMT1 PTPN2 PTPN21 PTPRF PTPRG PTPRK PTRH2 PUF60 PXN QKI QTRT2 RAB11FIP1 RAB1A RAB34 RAB35 RAB40B RAB5A RAB5IF RABGAP1L RABGGTB RAC1 RACK1 RAI14 RAN RANBP3 RANGAP1 RAP1B RAPGEF1 RARG RASA1 RASSF5 RBIS RBKS RBM12B RBM15 RBM23 RBM25 RBM27 RBM3 RBM39 RBM47 RBM6 RBMX RBP7 RBPMS RC3H2 RCAN1 RCC2 RCOR3 REEP5 REL REPIN1 REV1 REXO2 RFC1 RFC5 RFFL RFX5 RGL2 RGMA RGN RGS12 RGS2 RHBDD1 RHNO1 RHOC RHOH RHOQ RHOU RIC8B RIF1 RILPL2 RIPK2 RMP64 RNASE1 RNASE4 RNASEH2B RNF111 RNF114 RNF121 RNF14 RNF146 RNF185 RNF24 RNF38 RNF4 RNF7 RNF8 RNH1 RNPS1 RO60 RPL10 RPL15 RPL23 RPL5 RPL7L1 RPLP0 RPN2 RPS2 RPS25 RPS3 RPS3A RREB1 RSRC2 RTN3 RTN4 RUNX1T1 RWDD3 S100A13 SANBR SAR1A SARAF SAT1 SCAF11 SCAMP5 SCHIP1 SCMH1 SCML1 SCOC SCP2 SCYL3 SDCBP SDHC SDR39U1 SEC24D SEC31A SEC61A1 SEMA4C SEMA6A SENP5 SENP6 SEPTIN11 SEPTIN7 SERBP1 SERF2 SERPINA1 SERPINA5 SERPING1 SETD5 SETD9 SETDB2 SF1 SF3B3 SFI1 SFSWAP SGCE SH3PXD2A SH3TC1 SH3YL1 SHISA5 SHOC2 SIK1 SIPA1L1 SIX5 SKP1 SLAMF7 SLC15A4 SLC20A2 SLC22A4 SLC25A16 SLC25A17 SLC25A26 SLC25A29 SLC25A36 SLC2A11 SLC35E2B SLC37A4 SLC38A1 SLC3A2 SLC41A2 SLC66A2 SLC6A9 SLC8B1 SLFN11 SLFN12L SMC4 SMCHD1 SMG7 SMU1 SMURF1 SNAPIN SNCAIP SNRNP70 SNRPN SNU13 SNX13 SNX14 SNX24 SNX5 SOD1 SOD2 SORBS1 SORBS2 SP140L SP3 SPATA13 SPATA7 SPP1 SPRING1 SPTAN1 SQSTM1 SRCAP SRD5A1 SREK1 SRRT SRSF10 SRSF11 SRSF2 SRSF3 SRSF7 SS18 SSB SSH1 SSR4 ST13 ST14 ST3GAL1 ST3GAL6 ST8SIA6 STAG2 STEAP3 STING1 STK3 STK36 STK40 STOML2 STRN4 STX4 STXBP5 SUB1 SUCO SUN1 SYNCRIP SYNGR2 SZRD1 TACC1 TAF11 TAF1D TAGLN TAGLN2 TAL1 TAMM41 TANC1 TANK TAOK3 TAPT1 TASOR2 TBC1D10A TBC1D15 TBC1D2B TBC1D32 TBC1D5 TBC1D8 TBCE TBCEL TBPL1 TBX2 TBX3 TCEAL4 TCEAL8 TCEAL9 TCF20 TCF25 TCP1 TDP1 TDRD5 TENT2 TERF2 TET2 TEX30 TFDP1 TFPI TGFBI TGS1 THAP3 THNSL2 THTPA TIA1 TIAL1 TIMCC TIMM8B TIMP1 TINAGL1 TJP2 TLCD5 TLE3 TLE4 TM2D1 TM2D3 TMBIM6 TMEM106B TMEM116 TMEM119 TMEM120B TMEM126B TMEM168 TMEM18 TMEM234 TMEM44 TMEM45A TMEM50B TMEM51 TMPO TNC TNFAIP2 TNFRSF10B TNFRSF12A TNFRSF18 TNIP1 TNRC6A TOP3B TOP6BL TP53I11 TPD52L2 TPM1 TPM3 TPRG1 TPT1 TRA2A TRA2B TRAK2 TRAPPC10 TRAPPC4 TRIM27 TRIM28 TRIM35 TRIP11 TRMO TSC1 TSC22D1 TSC22D2 TSEN15 TSR1 TTC36 TTC39B TTI1 TUBA1C TUBB4B TUBB6 TUFT1 TUG1 TXLNA TXNRD1 TYMS U2SURP UBAP2 UBE2D3 UBE2G2 UBE2I UBE2Q2 UBE2V1 UBE4B UBOX5 UBQLN1 UBR5 UBTF UGP2 UHRF2 UIMC1 UQCRB UROS USO1 USP10 USP21 USP3 USP39 USP42 USP53 USP54 USPL1 UVRAG VAV3 VCAN VDR VEGFA VEZT VIPAS39 VKORC1 VKORC1L1 VLDLR VMA22 VPS13B VPS26A VPS26C VPS37B VWDE VWF WARS1 WASF1 WBP1 WDPCP WDR26 WDR73 WDR82 WIPI1 WIZ WNK1 WRNIP1 XBP1 XIAP XPA XPO6 YBX1 YBX3 YEATS2 YIPF1 YTHDF2 YWHAB YWHAE YWHAQ YY1AP1 ZBTB21 ZBTB25 ZBTB7B ZC2HC1A ZC3H11A ZC3H14 ZCCHC14 ZDHHC5 ZDHHC7 ZEB1 ZFAND5 ZFAND6 ZFAT ZFTA ZFX ZMAT1 ZMIZ1 ZMIZ2 ZMYM5 ZNF107 ZNF138 ZNF142 ZNF146 ZNF195 ZNF207 ZNF250 ZNF263 ZNF266 ZNF280D ZNF333 ZNF37A ZNF384 ZNF385D ZNF394 ZNF433 ZNF512 ZNF532 ZNF550 ZNF561 ZNF598 ZNF638 ZNF639 ZNF655 ZNF664 ZNF687 ZNF7 ZNF706 ZNF713 ZNF789 ZNG1A ZNRD2 ZSCAN21 ZSWIM4
Column: srep01689-s2.xls-S43a_MATS_overlap_GrpA-Group_A_SE_filtered_for_exons_that_show_higher_inclusion_counts_in_cancer_than_in_NBT
Caption: Supplementary InformationSupplementary Files

Genes (299): ACOT9 ACTN4 ADAMTS9 ADGRG1 AFG3L2 AHCTF1 AK2 AMIGO2 ANK2 ANK3 ANKRD17 ANKRD30A ANXA1 ANXA11 ANXA6 AP3M1 APLP2 ARFGAP1 ARMC10 ASNS ASS1 ATAD2 ATG7 ATP11C ATP13A3 ATP1B3 ATP5PB ATP6V0B ATR AXL AZIN1 B4GALT4 BANF1 BCL2L12 BDKRB2 BID BOLA3 BRI3 BTG3 C6orf141 CALU CCDC14 CCT3 CD55 CD74 CDCA7 CDH11 CDK2 CEP170 CEP83 CHCHD7 CHD2 CHI3L2 CHKA CHRAC1 CLK4 COL3A1 CSNK1D CTBP2 CTTN CUL1 DAP3 DAZAP1 DCN DCTD DCUN1D5 DELE1 DENND2B DENND4C DGKD DHRS4L2 DHX9 DNAJA1 DNAJC12 DRC3 DST ECHDC2 ECRG4 EGLN1 EIF3E EIF3H EIF3K EIF4G3 ELK3 ELP2 ENO1 ENTPD1 EPB41L1 EPB41L3 ESAM EVC F3 FAF1 FBH1 FBLN1 FBXO38 FDPS FGFR1 FHOD3 FLNB FN1 FOXK2 FXR1 FZD6 GGT1 GNAS GNL2 GPX3 GRAMD2B GUK1 H2AZ2 HEBP2 HMGA1 HNMT HSP90AB1 HSPD1 IFI44L IFT20 ILF2 ILF3 IMMP1L ITGB6 JAG1 KCNMA1 KHDRBS3 KIAA1217 KIAA1328 KIFC1 KLHL5 KRAS LAMC2 LDHA LETMD1 LIMK2 LTBP1 MAP4 MBP MCCC1 MCUR1 MDC1 MDH1 MGST3 MPPE1 MRPL55 MRPS27 MTDH MTERF3 MTERF4 MTHFD1L MTHFD2 MTRR MX1 MYB MYL6 MYLK NAP1L4 NASP NCK1 NCOR1 NDUFB2 NDUFV1 NDUFV3 NFAT5 NFIB NISCH NOSTRIN NPLOC4 NPM1 NRDC NSUN2 NT5C2 OFD1 ORMDL1 P4HA2 PAM PAN3 PANX1 PBX1 PBX3 PCBP2 PCM1 PCNX1 PDCD4 PFDN2 PFDN5 PFKFB2 PGM3 PHYKPL PILRB PIP5K1A PLOD2 POGK POM121 PPM1K PPP1CA PPP1R7 PPP2R2A PRCC PROM1 PSMA6 PTK2 PTPN2 RAB1A RABGGTB RAN RANGAP1 RASA1 RBIS RBM12B RBM25 RBPMS RFC1 RGL2 RHNO1 RHOH RNASE1 RNASE4 RNF8 RNPS1 RO60 RPL10 RPN2 RPS25 RUNX1T1 SANBR SARAF SCP2 SEC61A1 SENP5 SERBP1 SERPINA5 SERPING1 SETDB2 SF1 SFI1 SLC25A17 SLC2A11 SLC41A2 SMC4 SMG7 SMURF1 SNX24 SNX5 SORBS2 SPATA7 SPTAN1 STAG2 STK3 STK36 SYNCRIP TACC1 TAF11 TAGLN2 TBC1D5 TBX3 TCP1 TENT2 TFDP1 TGS1 TIA1 TIMCC TMEM116 TMEM126B TNC TNFRSF12A TOP6BL TPD52L2 TPT1 TRAPPC4 TSC22D1 TSR1 TUBB6 UBAP2 UBE2V1 UGP2 UIMC1 UQCRB VAV3 VEGFA VEZT VKORC1 VKORC1L1 VLDLR WIPI1 XBP1 XPA YBX1 YIPF1 ZBTB21 ZMAT1 ZNF207 ZNF250 ZNF512 ZNF561 ZNF639 ZNF655 ZNF687 ZNF7 ZNF706
Column: srep01689-s2.xls-S43a_MATS_overlap_GrpA-Overlap_1
Caption: Supplementary InformationSupplementary Files

Genes (1063): AARS1 AASDH ABCB8 ABCD4 ABHD11 ABHD14A-ACY1 ABHD4 ABHD5 ABI1 ACAA1 ACLY ACSL3 ACSS1 ACTA2 ACTG2 ACTR3 ACY1 ADAM15 ADAM17 ADCK2 ADGRF5 ADGRG1 ADPGK AFMID AFTPH AGFG1 AHSA1 AKAP10 AKAP11 AKIRIN1 AKR1C1 ALDH18A1 ALDH1A3 ALDH3A2 ALG11 ALG9 ALKBH3 ANAPC16 ANGPTL4 ANK3 ANKIB1 ANKRD10 ANKRD11 ANKRD13A ANKRD13D ANKRD6 ANO10 ANO6 ANXA2 ANXA5 AP1G1 AP2M1 APEH APH1A APLP2 APOBEC3D APOL3 APP ARF4 ARFGAP2 ARFGAP3 ARFGEF2 ARFIP2 ARHGAP1 ARHGEF12 ARHGEF7 ARID1B ARIH1 ARIH2 ARL1 ARL14EP ARMCX3 ARPC2 ASCC1 ASCC2 ATE1 ATF2 ATG16L1 ATG3 ATG7 ATP1B3 ATP5MC2 ATP5PB ATP5PD ATP6AP1 ATP6V1B2 ATP7B ATXN2L AXL AZGP1 BARD1 BAZ1A BBOF1 BBS1 BBS2 BCL2L11 BCL2L12 BCL2L13 BCL7B BCR BFAR BIRC6 BMAL1 BOC BRD10 BRD2 BRPF3 BSDC1 BSPRY BTBD1 BTF3 C2CD5 CACNA1D CACUL1 CALU CAP1 CAPN10 CASP4 CASP8 CAST CATSPERB CBFB CBLC CBX4 CCDC14 CCDC24 CCDC66 CCDC85C CCM2 CCN1 CCNC CCNY CCSAP CCT2 CCT3 CCT7 CD200 CD274 CD276 CD302 CD36 CD44 CD81 CD86 CD99L2 CDC123 CDC42 CDC42SE2 CDH3 CDK10 CDK4 CDK5RAP3 CDK7 CDKN3 CEACAM1 CENPN CEP192 CEP20 CEP95 CHI3L2 CHKA CHN1 CIB1 CLASP2 CLEC16A CLIC1 CLK1 CLMN CLPP CLTC CMC2 CMIP CMTM1 CNN1 CNN2 CNN3 CNOT10 CNOT2 CNOT8 COL1A1 COL4A1 COL5A1 COL6A3 COMMD9 COMT COPE COPS3 COPS8 COQ10B COX10 COX5A COX6B1 CPNE1 CREB3L4 CREBRF CREM CRISPLD1 CSAD CSNK1A1 CSNK1D CSRNP1 CSRP1 CTBP1 CTBP2 CTC1 CTDSP2 CTDSPL2 CTNND1 CTTN CUL1 CUL5 CWF19L1 CYFIP1 CYLD CYP20A1 CYRIB DAB2 DAP3 DAPK1 DBNL DCAF6 DDA1 DDR1 DDX21 DDX5 DECR1 DENND1A DENND2B DENND4C DENND5A DET1 DGUOK DHRS7B DHX30 DHX40 DHX9 DKC1 DLG1 DLG5 DMKN DMTF1 DMXL1 DNAJA1 DNAJC10 DNALI1 DNM1 DNM1L DPM1 DPY30 DPYD DST DTNB DTX3L DTYMK DUSP12 DVL3 DYNC1LI2 DYNLRB1 ECD ECE1 ECI2 ECPAS EDNRA EEIG1 EGFLAM EGLN1 EI24 EIF2A EIF2AK1 EIF3A EIF3I EIF3L EIF3M EIF4A1 EIF4E3 EIF4G1 EIF4G3 ELF2 ELF5 ELK3 ELN ELOVL1 ELOVL5 ELP2 EMILIN2 EML4 ENAH ENDOV ENO2 ENOSF1 ENTPD6 EPAS1 EPB41L1 EPB41L2 EPCAM EPHA2 EPHB4 EPN1 EPN2 EPS8L1 ERBB2 ERBIN ERCC1 ERMAP ESRP2 ESYT2 ETF1 ETS1 ETV6 EVA1C EXOC7 EXT2 EZR FAM114A1 FAM177A1 FAM184A FANCL FARP1 FARP2 FASTKD4 FBLN2 FBXL13 FBXO3 FBXO4 FCHSD1 FGD4 FGFR1 FGFR2 FKBP4 FLCN FLOT1 FLYWCH1 FNDC3A FNDC3B FOXJ2 FOXK2 FOXN2 FRMD4A FUCA2 FURIN FUS FXR1 FYN GABBR1 GABPA GADD45B GALNT7 GANAB GAPVD1 GASK1B GATAD2A GCC2 GCDH GCOM1 GGA1 GLS GMPPB GNB1 GNL1 GNL2 GOLGA5 GOLGB1 GON4L GOSR2 GPD2 GRAMD1A GRB10 GRIP1 GRIPAP1 GSN GSR GSTK1 GTF2I GTPBP10 GUK1 GYG2 GYS1 HACD3 HACL1 HAPLN3 HAT1 HBP1 HBS1L HCLS1 HDAC7 HDAC8 HEATR5A HEATR5B HERPUD1 HEXA HFE HIF1A HIRA HLA-B HLA-C HLA-E HLCS HMOX1 HNRNPA2B1 HNRNPC HNRNPD HNRNPH1 HP1BP3 HPS5 HSF4 HSP90AB1 HUWE1 IBTK ICE2 IDH3A IDH3B IDH3G IFRD1 IFT122 IFT57 IL17RC IL1R1 IL32 IL33 IL6ST ILF2 ILF3 IMMP1L IMMT IMPDH2 INTS15 INTS3 INTS6 IPO7 IRAK1 IRF1 IRF3 IRF7 IST1 ISYNA1 ITGA6 ITGB5 ITGB6 ITPKC ITPRID2 IVNS1ABP JHY JMJD1C JTB JUP KCTD20 KCTD3 KDM6A KDSR KIAA0319L KIAA1191 KIAA1217 KIF16B KLHL21 KLHL29 KMT2E KMT5A KPNA1 KRAS KRIT1 KRT7 KRT80 KTN1 KXD1 LAMA3 LAMA4 LAMC2 LARP4 LARS1 LDHA LDLR LGALSL LGMN LIMK2 LINS1 LMO7 LPCAT3 LSM14A LSM2 LSR LTAP1 LUC7L LYRM1 LYST MACF1 MAEA MAP1LC3B MAP2K3 MAP4K5 MAPKAPK2 MARCHF6 MARCHF7 MARK3 MAST2 MATR3 MBD1 MBD6 MBTPS1 MCCC1 MCUB MDC1 MDM2 ME3 MED13 MED15 MED16 MEF2D METTL9 MFF MFSD8 MGLL MGME1 MICU1 MIDN MINDY1 MIOS MKLN1 MKRN1 MLF1 MLH1 MLLT6 MLPH MMRN2 MOB1A MOK MORF4L2 MPC1 MPRIP MPV17 MRM3 MRPL3 MRPL45 MRPL48 MRPL9 MRPS30 MRRF MRTO4 MSH6 MTA3 MTDH MTFR1L MTG2 MUC1 MYB MYH14 MYH9 MYL6 MYL9 MYO5C MYO9B NACA NAMPT NAP1L1 NAP1L4 NASP NBPF1 NBR1 NCKAP1 NCOA1 NCOA4 NCOR2 NDE1 NDEL1 NDUFA10 NDUFA13 NDUFA7 NEDD1 NEDD4L NET1 NFIB NFIX NFKBIA NFKBIE NFS1 NGLY1 NHERF1 NHSL3 NIPA2 NIPBL NISCH NKAPD1 NME1-NME2 NNMT NOP53 NOP56 NOTCH3 NPEPPS NPHP3 NR1D2 NR4A1 NRP1 NSUN2 NT5C2 NT5C3B NTN4 NUCB2 NUMA1 NUMB NUP188 NUP98 OBSL1 ODF2 OGDH OGFOD3 OLFML2A OPTN ORC4 OSBPL1A OSBPL9 PACSIN2 PAFAH1B1 PAK1 PALLD PALM2AKAP2 PAPOLA PARP14 PARP6 PCED1A PCIF1 PCM1 PDE4DIP PDE8A PDGFRA PDS5A PDS5B PFDN2 PFDN6 PGAP3 PGD PGR PHB2 PHF1 PHF12 PHF20 PHF3 PHKB PHTF2 PI4KB PICALM PICK1 PIGG PIGT PIK3CB PILRB PKDCC PKIG PKP3 PKP4 PLA2G4A PLAAT3 PLAGL1 PLAT PLAUR PLD3 PLEKHA6 PLEKHH3 PLEKHM2 PLEKHS1 PLTP PLXDC1 PMEPA1 PMF1 PNPO POLB POLG POLK POLL POLR2E POLR2G POLR2H POMT1 PPARD PPFIA1 PPHLN1 PPP1CB PPP1R12A PPP1R2 PPP1R8 PPP2R2A PPP2R3C PPP2R5C PPP4C PPP4R3A PPP6R3 PRDX5 PRKAG1 PRKD2 PRKD3 PRKRA PRMT7 PRPF6 PRRC2B PRRC2C PRUNE1 PSD4 PSMA4 PSMB3 PSMB6 PSMD1 PSMD4 PSME3 PSME4 PSMF1 PTGES3 PTK2 PTMA PTP4A2 PTPN12 PTPN13 PTTG1IP PUM2 PUS7 PXN QRICH2 QSOX1 RAB10 RAB11A RAB18 RAB1A RAB6A RAB8A RABGEF1 RABGGTB RAC1 RALB RALGAPB RALGDS RALY RANBP3 RANGAP1 RAP1B RAP1GDS1 RASIP1 RBBP7 RBBP8 RBFOX2 RBM3 RBM39 RBM5 RC3H2 RCL1 RCOR3 RELA RELT RFFL RHOT1 RIC8B RILPL2 RIPK1 RMND5B RNF10 RNF138 RNF14 RNF144B RNF19A RNF19B RNF213 RNF43 RNPEP ROBO3 RPL13A RPL23 RPL30 RPL36 RPLP0 RPN2 RPS11 RPS12 RPS13 RPS15A RPS3 RPS5 RPS6KB1 RPS9 RRBP1 RREB1 RRM2B RTF1 RTN4 RWDD3 SAE1 SAMD4B SAP30BP SBNO2 SCAF8 SCMH1 SCN2A SCP2 SDHA SEC14L2 SEC22B SEC23B SEC24B SEC24C SEMA4A SEMA6D SENP2 SENP6 SENP7 SERGEF SERPINA1 SERPINA3 SERPINB9 SERPINE1 SERPING1 SESN1 SESTD1 SH3BP5 SH3GL1 SH3YL1 SHC1 SHLD2 SHOC2 SHROOM3 SIGIRR SIPA1L1 SIRT5 SLC17A5 SLC1A3 SLC25A3 SLC25A30 SLC25A39 SLC2A1 SLC30A6 SLC33A1 SLC35A1 SLC35A3 SLC35H1 SLC37A3 SLC38A9 SLC39A14 SLC39A9 SLC43A3 SLC50A1 SLC6A6 SLC6A8 SLC7A6 SLC7A8 SLC9D1 SLMAP SMARCC1 SMC4 SMG6 SMIM7 SMPD4 SNAP23 SNAPC3 SNCAIP SNRPD3 SNURF SNX1 SOD1 SPAG8 SPATS2L SPDEF SPG21 SPIDR SPIN1 SPINT2 SPP1 SPRED2 SRF SRP72 SRPK1 SRSF11 SSB ST6GALNAC6 ST7L STAG1 STARD10 STAU1 STAU2 STING1 STT3B STX16 STX4 STXBP3 STYXL1 SUMF2 SUN1 SYT7 TAB2 TACC1 TACC3 TAF2 TAF4B TAGLN TAGLN2 TANC1 TANGO2 TAOK1 TARBP1 TARS1 TARS2 TASOR2 TBC1D1 TBC1D15 TBC1D22A TBC1D8 TBL1XR1 TC2N TCAIM TCF7L2 TCFL5 TCOF1 TCP1 TCTN3 TENT2 TERF2 TESK1 TEX264 TFAP2B TFB2M TFRC TGM2 THADA TLCD3A TLE3 TLE4 TLK1 TM7SF2 TMBIM6 TMC5 TMCC1 TMEM106C TMEM116 TMEM134 TMEM14B TMEM14C TMEM25 TMEM39A TMEM59 TMEM71 TMTC1 TMX2 TNC TNFAIP2 TNFRSF10A TNFRSF1A TNFRSF25 TNFSF12-TNFSF13 TNRC6B TNS1 TNXB TOM1L1 TOM1L2 TPD52L2 TPM1 TPM4 TRA2B TRAPPC4 TRIM14 TRIM16 TRIM24 TRIM5 TRIO TRIOBP TRIP10 TRIP12 TSC1 TSC22D4 TSG101 TSPAN14 TSPAN3 TSPAN4 TTC14 TTC21A TTC4 TTC6 TTC8 TTLL3 TXLNA TXLNG TXNDC11 TXNDC5 TXNRD1 TYW1 U2AF2 UACA UAP1 UBA2 UBAP2 UBE2G1 UBE2K UBE2Q2 UBE4A UBN1 UBR1 UBXN4 UCK2 UGDH UQCC2 UROS USP10 USP11 USP25 USP3 USP37 USP39 USP4 USP43 USP53 USPL1 UTP4 UXT VASP VEZT VMP1 VPS13B VPS26A VPS28 VPS37B VPS4B VTCN1 WAPL WDR26 WDR33 WDR41 WIPF2 WNK1 WRAP73 WWC1 XPNPEP1 XPO1 XPO6 XRCC6 XRN2 XRRA1 YIPF2 YIPF3 YIPF4 YME1L1 YTHDF2 YWHAE YY1AP1 ZBP1 ZBTB10 ZBTB35 ZBTB38 ZC3H14 ZC3HAV1 ZCCHC8 ZFAND2A ZFAND3 ZFAND5 ZFYVE27 ZMYM5 ZMYND11 ZNF263 ZNF331 ZNF346 ZNF385A ZNF385D ZNF532 ZNF562 ZNF655 ZNF875 ZNG1A ZSCAN18 ZSWIM4 ZSWIM6 ZYG11A ZYX
Column: srep01689-s2.xls-S43b_MATS_overlap_GrpC-Group_C_MXE
Caption: Supplementary InformationSupplementary Files

Genes (1601): A2M AASS ABCA10 ABCA5 ABCC5 ABHD10 ABHD11 ACADVL ACBD6 ACO1 ACOX2 ACP1 ACSL4 ACSM1 ACSM3 ACTA1 ACTA2 ACTN1 ACYP2 ADAM15 ADAM23 ADAMTS6 ADAMTS9 ADAR ADD3 ADGRA3 ADGRL2 ADGRL3 ADH6 ADHFE1 ADNP AEBP1 AFF3 AGO3 AGPAT4 AHCTF1 AIDA AIP AJUBA AK6 AKAP13 AKAP6 AKAP9 AKR1B1 AKT1 AKT1S1 AKT3 ALB ALDH3A1 ALDH7A1 ALOX15B ALOX5 AMIGO2 AMOTL1 AMT AMY2A AMZ2 ANG ANGPT1 ANKAR ANKRD13B ANKRD18A ANKRD18B ANKRD20A1 ANKRD36 ANKRD40 ANLN ANO1 ANPEP ANXA1 ANXA3 ANXA8L1 AOX1 AP1M1 APBA1 APCDD1 APLF APLP2 APOBEC3B APOL1 APP APPBP2 AQP1 ARF1 ARFGAP1 ARHGAP11A ARHGAP11B ARHGAP20 ARHGAP26 ARHGAP5 ARHGDIA ARHGEF10 ARHGEF11 ARHGEF25 ARHGEF28 ARHGEF6 ARL4A ARL4C ARL8A ARMCX4 ARNT ARRDC1 ARRDC3 ARSD ARSJ ASAH1 ASIC3 ASPN ATAD2 ATL2 ATP10D ATP13A4 ATP13A5 ATP2A3 ATP6V0A1 ATP6V0C ATP7B ATP8B4 ATR AURKA AUTS2 AXL AZGP1 B3GALNT2 B4GALNT4 B4GALT3 BACC1 BACH1 BAIAP2L1 BANF1 BAP1 BARD1 BBOX1 BBS2 BCAS1 BCKDHB BCL11A BCL6B BCL9 BEND5 BEND7 BEX1 BEX3 BEX4 BGN BHLHE41 BICDL1 BIRC5 BLM BLNK BMI1 BNIP3L BOC BPNT2 BPTF BST2 BTF3L4 BTG3 BTK BUB1 BUB3 BZW2 C12orf42 C19orf33 C19orf53 C1QC C1RL C1orf35 C21orf58 C8orf76 C9orf85 CA1 CA11 CA13 CAB39L CACHD1 CACNA1C CACNA2D1 CACNB3 CADM1 CADPS2 CALCOCO1 CALD1 CALM1 CALU CANT1 CAPG CAPN13 CAPN3 CAPN6 CAPN9 CAPS2 CASC3 CASP1 CASP3 CASP8 CAT CATSPERB CATSPERT CBX3 CCDC117 CCDC136 CCDC167 CCDC74B CCDC78 CCDC8 CCDC82 CCL19 CCL28 CCM2 CCNA2 CCNB1 CCNB1IP1 CCNB2 CCNE2 CCNG1 CCSER2 CCT5 CD2 CD24 CD302 CD40LG CD44 CD59 CD81 CDAN1 CDC14A CDC20 CDC25B CDC45 CDC6 CDH3 CDK16 CDKN1A CDKN3 CDO1 CDR2 CEACAM4 CEACAM5 CELF2 CENPA CENPE CENPF CENPI CENPL CENPN CENPV CENPW CEP112 CEP350 CEP55 CEP76 CEP83 CEP85 CERS6 CFAP45 CFAP68 CFB CFL1 CFL2 CGA CGNL1 CHAF1B CHD9 CHEK1 CHI3L2 CHST9 CIP2A CIT CITED1 CKAP2 CKAP2L CKAP5 CKB CKMT1B CKS1B CKS2 CLCA4 CLDN4 CLDN8 CLIP4 CLK4 CLPTM1L CLSPN CLTC CLU CMC2 CMTM7 CMYA5 CNIH4 CNN1 CNST CNTN4 CNTNAP3 CNTNAP3B COA6 COL11A1 COL14A1 COL17A1 COL1A1 COL24A1 COL28A1 COL4A2 COL4A5 COL5A1 COL6A3 COMMD3 COP1 COPA COQ5 CORO2A COX16 COX7A1 CPD CPNE3 CPQ CPSF4 CPT1A CRABP2 CRACR2A CRAT CREB3 CREB3L1 CREB5 CRIM1 CRISPLD1 CRK CRYAB CRYZ CSE1L CSF1R CSRNP3 CST3 CSTF1 CTHRC1 CTNNB1 CTSA CTSC CTTNBP2 CUEDC1 CX3CR1 CXCL11 CXCL14 CXCL16 CXCL17 CXCL9 CYB5D2 CYBB CYBRD1 CYP26A1 CYP39A1 CYP4V2 CYP51A1 CYP7B1 CYREN CYRIB DAB2 DAP3 DAPK1 DAPL1 DAPP1 DARS2 DAZAP1 DBF4 DBN1 DCAF10 DCAF13 DCAF6 DCBLD2 DDX42 DEDD DENND2B DEPDC1B DEPDC5 DESI2 DHCR7 DHFR DHTKD1 DIAPH2 DIAPH3 DIO2 DIPK2A DKK3 DLG1 DLG3 DMC1 DMD DMKN DNA2 DNAH14 DNAI4 DNAJA4 DNAJC1 DNASE1 DNMT1 DNMT3B DOCK10 DOCK4 DOCK8 DOP1B DPH3 DPM1 DPP3 DPY19L2 DPYD DPYSL2 DRC10 DRC11 DSC1 DSN1 DST DUSP16 DYNC1I2 DYNC2H1 DYNLRB1 DYRK2 DYSF DZIP1 E2F8 EAF2 EBP ECE1 ECE2 ECHDC1 ECHDC2 ECM1 ECRG4 ECT2 EDN3 EEF1A1 EEF1B2 EEF2 EFEMP1 EFNB3 EGFLAM EGFR EGR1 EGR2 EHBP1L1 EHD1 EHD2 EIF3L EIF4E3 ELAPOR1 ELF5 ELOC EMC2 EME1 EMP1 ENC1 ENPP2 ENSA ENTPD1 ENTPD4 ENTREP1 ENY2 EOLA2 EPB41L2 EPN3 EPRS1 EPS15L1 EPSTI1 ERBB2 ERBB4 ERGIC1 ERO1B ESCO2 ESD ESRP1 ETV1 ETV5 EVA1A EVC EXO1 EXT1 EYA4 EZH1 EZR F10 F12 F3 FABP7 FADS1 FADS2 FAIM2 FAM135A FAM13A FAM171B FAM20B FAM3B FAM91A1 FANCI FAP FAS FAXDC2 FBLN5 FBXL2 FBXO15 FBXO28 FBXO32 FBXO5 FCGBP FCRL1 FDPS FDXR FEN1 FER FERMT2 FGF12 FGF2 FGFBP2 FGFR1 FGFR4 FH FHOD3 FIRRM FLNB FLVCR1 FMNL2 FMO2 FMO5 FMOD FN1 FNDC3A FOXD1 FOXM1 FREM1 FRG1 FRMD6 FRMPD2 FRZB FSAF1 FSBP FTO FXYD3 FXYD6 FYB2 FZD1 FZD8 GAB1 GABRP GAGE7 GALE GALNT2 GALNT7 GANC GAS2L3 GASK1A GATA2 GATAD2A GBA1 GBP3 GBP5 GBP7 GCH1 GCNT2 GDAP1 GFPT1 GGA3 GGCT GGPS1 GGT5 GJA1 GLA GLIPR1L2 GLO1 GLRA3 GLRB GLT8D2 GNAI1 GNG12 GNG7 GNS GOLGA2 GOLGA5 GOLGA8A GPC2 GPER1 GPM6B GPR137B GPR160 GPR161 GPR34 GPRC5A GPRC5B GRAMD1C GRAMD2B GRB14 GRB7 GRHL2 GRIA4 GSDMB GSDMC GSE1 GSPT1 GSR GSTA1 GSTA3 GSTK1 GSTM2 GSTM4 GSTM5 GSTP1 GSTT2 GTF2IRD2B GTF3C1 GTSE1 GUCY1A1 GUCY1A2 GULP1 H1-2 H2AC11 H2AC25 H2AZ1 H2BC11 H2BC12 H2BC15 H2BC18 H2BC21 H2BC5 H4C15 H4C8 HAPLN3 HDGF HELLS HELZ HGF HILPDA HIVEP1 HLA-DPB1 HLF HMGA1 HMGB2 HMGB3 HMGCLL1 HMGN3 HMGXB4 HMMR HNMT HNRNPA1 HNRNPA2B1 HOXC10 HP HPSE2 HPX HS6ST2 HSPA4L HSPB1 HSPE1 HYCC1 IARS2 IDH3A IFI27 IFI27L2 IFI44L IFIH1 IFIT1 IFIT2 IFIT3 IFITM1 IFT20 IGF1 IGF2 IGFBP3 IGFBP4 IGFBP7 IGSF1 IKZF3 IL33 IL34 IL36R IL6ST INAVA INSIG1 INTS6L INTS7 INTS8 IQCH IQGAP2 IQSEC2 IQSEC3 IRS1 IRX1 IRX2 IRX3 ISG15 ITGA1 ITGA6 ITIH2 ITIH5 ITM2A ITM2B ITM2C ITPK1 ITPR2 IYD IZUMO1 JAG1 JAM3 JARID2 JUNB KANK1 KCNC2 KCNJ16 KCNK1 KCNK2 KCNN1 KCTD12 KCTD6 KCTD9 KDELR2 KDM5B KIAA0040 KIAA1217 KIAA2013 KIF11 KIF14 KIF15 KIF18A KIF20A KIF21A KIF23 KIF2C KIF4A KIFC1 KIRREL1 KIT KLF12 KLHDC1 KLHL13 KLHL20 KLHL5 KLK3 KLK5 KMO KNL1 KNTC1 KPNA2 KRT14 KRT15 KRT16 KRT19 KRT23 KRT28 KRT34 KRT4 KRT5 KRT6A KRT6B KRT6C KRT7 KRT72 KRT81 KRTCAP2 L3HYPDH L3MBTL3 L3MBTL4 LAMA3 LAMB2 LAMB3 LAMC2 LAPTM4B LARS1 LASP1 LDHA LDHB LECT2 LETM2 LGALS8 LGR4 LIFR LIG4 LIMK2 LMO3 LMO7 LMOD1 LOC389831 LPCAT1 LPCAT2 LPL LPP LRATD2 LRCH1 LRIG3 LRP11 LRP2 LRRC1 LRRC28 LRRC31 LRRC59 LRRFIP2 LSM14B LSM4 LTA4H LTAP1 LTBP2 LUC7L3 LUM LUZP2 LYPD6 LYST MACROH2A1 MAD2L1 MAF MAGED2 MAGED4B MAGOH MAL MAMDC2 MAOA MAP1B MAP2K6 MAP3K9 MAP4 MAP7D3 MAPK10 MAPKAPK2 MAPT MATN2 MAZ MB MBNL2 MBOAT2 MC1R MCAM MCC MCL1 MCM10 MCM3 MCM4 MCM6 MCM8 MCOLN1 MCTP2 ME3 MED13 MED20 MED24 MEF2C MEI1 MEIS2 MELK MERTK METTL13 METTL26 METTL2B MFGE8 MFSD2A MGP MIA MICAL2 MICALL2 MICU2 MICU3 MID1 MIEN1 MINDY2 MIS18A MKI67 MLPH MMP11 MMP7 MND1 MNMIP1 MOB3B MORC4 MPDZ MPHOSPH9 MPP1 MPPED2 MPZL2 MRAS MRPL27 MRPL47 MRPL48 MRPL58 MRPS7 MSC MSH5 MSI2 MSL1 MSRA MSRB3 MTA3 MTBP MTDH MTERF3 MTFR1 MTFR2 MTHFD2 MTSS1 MTX1 MUCL1 MX1 MX2 MYBL2 MYBPC1 MYC MYH10 MYH11 MYH14 MYL2 MYLK MYO18A MYO9A MYOF MYT1 NAB1 NACAD NADK NALCN NAPRT NASP NAT9 NAV1 NAV2 NAV3 NCALD NCAM1 NCAPH NCKAP1L NDC1 NDC80 NDE1 NDUFA6 NDUFAF6 NDUFB9 NEDD4L NEDD8 NEFH NEIL3 NEK10 NEK2 NET1 NEXN NFASC NFAT5 NFIB NFIX NFYC NIBAN1 NIPAL2 NISCH NKAIN1 NME1 NME2 NME4 NMT2 NOD1 NOL11 NOP53 NOP56 NOTCH1 NOVA1 NPM2 NPNT NQO1 NR2C1 NR2C2AP NR3C1 NR3C2 NRAP NRG1 NRG2 NT5C3B NTAQ1 NTMT1 NTN4 NTRK2 NUDCD1 NUDT1 NUDT4 NUF2 NUFIP2 NUP205 NUP58 NUP85 NUSAP1 NVL NXN OAS2 ODAD2 ODF2 ODF4 OFD1 OGFRL1 OPN3 ORC6 ORMDL3 OSBPL3 OSBPL6 OSGIN2 OSR1 OTX2 OXR1 P3H2 PABPC4 PABPN1 PAFAH1B3 PALLD PALM2AKAP2 PAM PARP1 PARP11 PARP4 PBX1 PBX3 PCDH18 PCLAF PCM1 PCNA PDE1C PDE4B PDE4D PDE5A PDE6B PDE7B PDE9A PDF PDGFC PDGFD PDGFRA PDLIM5 PDP1 PDXDC1 PDXK PDZD4 PDZK1 PDZRN3 PEBP4 PEG3 PELI1 PEX19 PFDN2 PFDN6 PFKM PGAP1 PGAP3 PGK1 PGM3 PGR PHACTR3 PHLDA1 PHPT1 PHTF2 PHYHD1 PI16 PIEZO1 PIEZO2 PIGL PIGR PIK3C2G PIK3R1 PIK3R3 PIMREG PIP PIP5K1A PIR PITPNA PITPNC1 PIWIL4 PLA2G4A PLA2R1 PLAGL1 PLAT PLCZ1 PLD1 PLEKHA4 PLEKHH2 PLK4 PLPP5 PLS3 PLSCR4 PLXDC2 PLXNA3 PLXNC1 PM20D2 PMM2 PNMT PNPT1 POC1A PODXL POLA2 POLDIP2 POLE2 POLR2H POLR2K POR POSTN PPDPF PPFIA1 PPIA PPIC PPP1CA PPP1R10 PPP1R14A PPP1R14B PPP1R1A PPP1R9B PPP2R2A PPP3CC PRAME PRB1 PRC1 PRDM5 PRDX4 PREX1 PRIM1 PRKAA1 PRKACA PRKCD PROM1 PRPF3 PRR11 PRR4 PRRC2C PRUNE2 PSAP PSD3 PSEN2 PSG1 PSG3 PSG4 PSG5 PSG6 PSG9 PSMB3 PSMD11 PSMF1 PSTPIP2 PTGER3 PTGR1 PTH2 PTK2 PTN PTPN14 PTPRE PTPRG PTPRZ1 PTTG1 PVALB PZP QKI R3HDM1 RAB11FIP3 RAB1B RAB22A RAB38 RAB3IL1 RAB6A RABEP1 RABIF RABL3 RAC3 RACGAP1 RACK1 RAD51 RAD51AP1 RAD51B RAD9A RAE1 RALA RANBP3L RANBP9 RANGAP1 RAP2C RAPH1 RARA RARB RASSF6 RBBP4 RBBP7 RBBP8 RBFOX2 RBIS RBM7 RBMS1 RBMS3 RBP7 RBPMS RCN1 RCN3 RCOR2 RCSD1 RERG RFX5 RHOB RHOJ RHOU RIC3 RIGI RMDN1 RMDN2 RMI2 RNASEH1 RND1 RND3 RNF128 RNF180 RNF181 RNF19A RNF2 RNF213 ROBO1 ROPN1 ROPN1B RPA3 RPL10 RPL10A RPL13 RPL14 RPL3 RPL4 RPL5 RPN2 RPS11 RPS24 RPS4X RPS6 RPS6KB1 RPS6KC1 RPS9 RRAGD RRP15 RRP7A RSAD2 RSRP1 RTKN2 RUBCNL RUMY1 RUSC1 RUVBL2 S100A11 S100P SAA2 SACS SAE1 SAMD12 SAMD5 SAMD9 SANBR SAP30BP SARAF SAT2 SATB1 SBF2 SBSPON SCAMP3 SCD SCD5 SCOC SCP2 SCPEP1 SCUBE2 SDAD1 SDC1 SDC2 SDE2 SDR16C5 SEC23B SEC24D SEC61A2 SEMA3B SEMA3E SEMA5A SENP5 SERPINA3 SERPINA5 SERPINB5 SERPINE1 SERPING1 SESN3 SF3B2 SFI1 SFN SFTPD SGCB SGK2 SGO1 SGO2 SH3BGRL2 SHC4 SIMC1 SIPA1L2 SIRPA SIRT6 SIX1 SKA1 SKA2 SKA3 SKAP2 SKIL SLA SLC16A14 SLC18B1 SLC22A17 SLC25A10 SLC25A27 SLC26A8 SLC27A1 SLC2A1 SLC35B1 SLC36A4 SLC39A11 SLC39A8 SLC41A2 SLC44A2 SLC44A4 SLC4A7 SLC6A14 SLFN12 SMAP2 SMARCA1 SMC2 SMC4 SMG7 SMG8 SMYD3 SNAP25 SNF8 SNRNP25 SNRPA1 SNRPC SNRPE SNURF SNX1 SNX16 SNX27 SOBP SOD3 SORBS2 SORD SOX10 SP110 SPAG16 SPAG5 SPART SPATA18 SPATA20 SPATA33 SPATA7 SPATS2 SPC25 SPEG SPRY2 SPTBN1 SPTLC2 SQLE SRCAP SRD5A3 SRP9 SRSF12 SSH2 SSPN ST13 ST3GAL1 ST3GAL5 ST3GAL6 ST6GALNAC2 ST6GALNAC6 ST8SIA1 ST8SIA6 STARD13 STAT1 STAU1 STAU2 STC2 STEAP2 STMN1 STOX2 STS STX1A STX6 SULF1 SULT1A4 SUMF2 SURF4 SUV39H2 SVIL SYNE1 SYNGR2 TACC3 TACO1 TAF4 TAF4B TAF5L TAGLN2 TAOK1 TARDBP TAT TBC1D1 TBC1D31 TBC1D4 TBCE TBL2 TCAP TCF12 TCF19 TCF3 TCF4 TDRD6 TEAD1 TEDC2 TENM2 TENT4B TENT5B TESMIN TF TFB2M TGFA TGFBR2 TGFBR3 TGS1 THBS2 THEM6 THRA THSD4 TICRR TIMM17A TIPE3 TIPRL TK1 TLCD1 TLK2 TLL2 TLR2 TMCO1 TMEM176A TMEM237 TMEM26 TMEM47 TMEM63B TMEM63C TMEM71 TMEM97 TMPRSS2 TMPRSS3 TMPRSS4 TMPRSS9 TMT1A TMX2 TNFSF12-TNFSF13 TNFSF13 TNNT1 TNPO2 TNS1 TNXB TOB1 TOP2A TOP6BL TOR1AIP2 TOR2A TOX3 TP53I3 TP53INP2 TP53TG3 TPD52L2 TPM2 TPM4 TPP1 TRA TRAF2 TREM2 TRERF1 TRIB1 TRIB2 TRIM14 TRIM16 TRIM2 TRIM22 TRIM3 TRIM34 TRIM36 TRIM37 TRIM51 TRIP13 TRMT9B TRO TROAP TRPT1 TSC22D3 TSHZ2 TSPAN12 TSPAN15 TSPAN3 TSPAN5 TSPAN6 TTC19 TTC23 TTC3 TTC39B TTK TUBB TUBB6 TUBD1 TUBG2 TUFT1 TULP4 TUSC3 TUT1 TUT4 TXNDC17 UACA UAP1 UBE2C UBE2E3 UBE2F UBE2Q1 UBE2S UBE2T UBE2V1 UBN1 UBXN6 UCHL5 UCP2 UFC1 UGT8 UHMK1 UHRF1 UNKL USP10 USP16 USP36 USP49 USP5 UTP18 UTP20 VEGFA VIM VKORC1L1 VMP1 VPS72 VSIG4 VTCN1 VWA5A VWA8 WAC WDFY3 WDHD1 WDR76 WFDC2 WIF1 WIPF2 WNK2 WNK3 WNT5A WSB2 WWP1 XAF1 YAP1 YBX3 YKT6 YTHDF3 ZBP1 ZBTB18 ZBTB20 ZBTB37 ZC3H12C ZC4H2 ZDBF2 ZDHHC2 ZDHHC9 ZFP36L1 ZFP36L2 ZFP64 ZFYVE19 ZGRF1 ZHX3 ZIC2 ZIM2 ZMPSTE24 ZMYND8 ZNF154 ZNF217 ZNF219 ZNF267 ZNF292 ZNF334 ZNF385B ZNF441 ZNF462 ZNF467 ZNF483 ZNF521 ZNF540 ZNF559 ZNF594 ZNF596 ZNF608 ZNF626 ZNF660 ZNF675 ZNF677 ZNF678 ZNF692 ZNF706 ZNFX1 ZNG1A ZNG1E ZSCAN12 ZWINT
Column: srep01689-s2.xls-S43b_MATS_overlap_GrpC-Andre_HER-2_ve; srep01689-s2.xls-S43b_MATS_overlap_GrpC-Andre_HER-2_ve_1
Caption: Supplementary InformationSupplementary Files

Paper: PMC3631769 (part 10 of 12)
